Paper: PMC5823859
Gene lists read by software from the paper's tables and supplementary files (Rummagene). Names were converted to human gene symbols, whatever the organism studied; row order is not kept.

Column: 41598_2018_Article_21161.nxml--MAPK_gene
Caption: genes. Predicted and observed values correlated at a level of r > 0.5 for **4**  Estimation of MAPK pathway gene expression levelsPAK6SPRED2MKNK2MAP2K1EEF2KETS1IRS1
Genes (7): EEF2K, IRS1, MAP2K1, PAK6, SPRED2, ETS1, MKNK2
